Gene lists read by software from the paper's tables and supplementary files (Rummagene). Names were converted to human gene symbols, whatever the organism studied; row order is not kept.

Genes (21): CD244 CCL8 IL18 CD40 S100A12 TNFRSF14 CXCL8 AXIN1 CCL13 IL7 CXCL11 SULT1A1 IL2RB CXCL1 CD274 IL6 SIRT2 STAMBP CCL28 CXCL6 CXCL5
Column: v319.xml-Table_2-Biomarker

Paper: PMC11212685
